Paper: PMC11782007
Gene lists read by software from the paper's tables and supplementary files (Rummagene). Names were converted to human gene symbols, whatever the organism studied; row order is not kept.

Column: main.nxml-Table_2-Corresponding_Gene_s
Genes (21): CFAP184, ANK3, FANCD2, LDHB, APP, KBTBD4, UNC5B, PROS1, ACAA2, LILRA3, COLEC10, MAPK1, FCN2, AKAP4, TLN2, PGLYRP2, SF3B1, SUGP2, ACOT12, FRMPD1, ADGB

Column: mmc1.docx-2-Genes_encoding_proteins
Genes (11): DCUN1D4, VNN2, AKAP4, ROCK1, ADGB, LDHB, KIF4B, TPT1, ACAA2, SF3B1, ACOT12
